Paper: PMC11169880
Source: Rummagene, which extracts columns of genes from supplementary tables. Genes are given as human symbols even where the study used another organism, and not in the table's order.

Column: fvets-11-1401909.nxml-Table_2-Genea
Genes (7): CLDN2 GAPDH IL10 IL6 PTGES PTGS2 TJP1
